Paper: PMC6230310
Gene lists read by software from the paper's tables and supplementary files (Rummagene). Names were converted to human gene symbols, whatever the organism studied; row order is not kept.

Column: v1.xml-Table_1-Gene
Genes (19): ZNF493 CETN3 ZBED8 PSG6 ATF4 CR1L B4GALT6 TENT5C PRRX1 ZNF429 KLF6 SRSF6 MYO15B LDHC TRIB1 FBXO9 BPNT2 ZNF724 NEDD1
